Paper: PMC4196045
Source: Rummagene, which extracts columns of genes from supplementary tables. Genes are given as human symbols even where the study used another organism, and not in the table's order.

Column: 1471-2105-15-S10-P21.nxml--Gene_Symbol; 1471-2105-15-S10-P21.nxml--Ensembl
Caption: Transcriptome analysis of OVCAR3 specific gene expression changes resulted in **1**  Transcripts differentially expressed in OVCAR3 versus SKOV3 and CEPI having significant enrichment scores in KEGG Pathway, PharmGKB Drug and Disease databasesENSG00000125257ENSG00000151632ENSG00000076242ENSG00000115419ENSG00000005884ENSG00000167165ENSG00000132170ENSG00000166741ENSG00000124212ENSG00000108846ENSG00000241635ENSG00000141736ENSG00000187134ENSG00000138685
Genes (14): UGT1A1, ITGA3, FGF2, AKR1C1, GLS, ERBB2, NNMT, ABCC4, AKR1C2, PPARG, ABCC3, PTGIS, UGT1A6, MLH1
